Source: Rummagene, which extracts columns of genes from supplementary tables. Genes are given as human symbols even where the study used another organism, and not in the table's order.

Genes (226): ABCC3, ACTN1, ADAM9, ADGRB3, ADM, AK5, ALDOC, ALOX5AP, AMPH, ANGPTL4, ANKRD46, ANKS1B, ANXA1, AQP9, ARSJ, ASRGL1, ASTN1, BACE2, BCAS1, BCL2A1, BCL3, BHLHE40, BIRC3, BSN, BTBD8, C1QB, C1R, C1S, CA10, CA12, CAMTA1, CASP1, CAV1, CAVIN1, CCL2, CCL20, CCL8, CCN1, CD14, CD163, CD44, CDH18, CDK5R1, CEBPD, CFI, CHGB, CHI3L1, CHI3L2, CLASP2, CLEC2B, CLIC1, CNTN1, CPVL, CSPG5, CSRNP3, CSTA, CTSC, CXCL3, CXCL6, CXCL8, CYFIP2, CYTIP, DAB2, DDX25, DLG2, EFEMP2, ELAVL2, ELAVL4, EMILIN1, EMP1, EMP3, ETNPPL, F13A1, FAIM2, FAM107A, FAM114A1, FAM169A, FCER1G, FCGR2A, FCGR2B, FGF13, GABBR2, GABRA1, GABRB1, GABRB3, GABRG2, GBP2, GNA15, GNAO1, GPR183, GPR65, GRIA2, GRM3, HAMP, HPCAL4, HSPA6, IBSP, ICAM1, IER3, IFI30, IGFBP2, IL13RA1, IL6, INA, ITGA5, ITGB2, KIF1A, KIF3A, KIF5C, KYNU, LGALS1, LGI1, LOX, LOXL1, LRRTM4, LY96, LYVE1, LYZ, MAN1A1, MAP2, MAPT, MARCO, MDK, MNDA, MOBP, MOG, MS4A4A, MYOF, NAMPT, NAP1L2, NAP1L3, NBEA, NCAM1, NCF4, NEFM, NIBAN1, NNMT, NOL4, NRXN1, NRXN2, NSG2, NTSR2, NUDT11, OLFM1, OLFML2B, OLFML3, OPCML, P4HA2, PAK3, PAK5, PCSK2, PDIA5, PDPN, PDYN, PI3, PKP4, PLAUR, PLP2, PPM1E, PPP1R16B, PROS1, PRSS23, PTGER4, PTX3, PYGL, RAB33A, RALYL, RAPGEF4, RBMS1, REEP1, RGS1, RGS2, RIMS2, RNASE2, RPS6KA5, RRAS, RUNDC3A, RUNDC3B, S100A11, S100A4, S100A9, SATB1, SCN2A, SCN3A, SCN3B, SERPINA1, SERPINE1, SERPING1, SH3GL2, SHC1, SLC12A5, SLC16A3, SLC17A7, SLC2A10, SLC6A1, SLCO1A2, SNAP25, SOAT1, SPAG4, SRPX2, ST8SIA4, STC1, STEAP3, STMN2, STMN4, STXBP1, SYT1, TAC1, TAGLN3, TCIM, TCIRG1, TF, TGFBI, THBD, TIMP1, TMEM35A, TNFAIP3, TNFAIP8, TREM1, TSPAN7, UGT8, UPP1, VAMP8, VSNL1, WASF1, WASF3
Column: 12935_2022_2834_MOESM10_ESM.xlsx-Sheet1-probes
Caption: 228 differential cell senescence-associated genes were obtained, while co-expression modules were identified (Additional file **10**)  Additional file 10: Figure S10

Genes (61): ABCC3, ADGRB3, ADM, ANXA1, ARSJ, BHLHE40, C1R, CA12, CAMTA1, CAVIN1, CDH18, CHI3L1, CLIC1, CNTN1, CPVL, DAB2, EFEMP2, EMILIN1, EMP3, FGF13, GABBR2, GABRB3, GRIA2, IBSP, IGFBP2, INA, ITGA5, KIF3A, LGALS1, LOX, LRRTM4, MDK, NAP1L3, NBEA, NCAM1, NNMT, NRXN2, NSG2, P4HA2, PCSK2, PDIA5, PDPN, PLP2, PYGL, RAB33A, RALYL, RIMS2, RPS6KA5, S100A11, SATB1, SCN3B, SERPING1, SH3GL2, SLC2A10, SPAG4, STEAP3, STXBP1, TCIRG1, TIMP1, UPP1, WASF1
Column: 12935_2022_2834_MOESM11_ESM.xlsx-Sheet1-gene
Caption: Univariate Cox regression algorithm was exerted to, preliminary acquisition of 62 genes (Additional file **11**)  Additional file 11: Figure S11

Paper: PMC9758946
